Paper: PMC7969161
Source: Rummagene, which extracts columns of genes from supplementary tables. Genes are given as human symbols even where the study used another organism, and not in the table's order.

Column: mss-53-838.nxml--Gene
Caption: the expression levels of several cardiometabolic-related target mRNA and ST are shown in Table **4**  Associations of total ST with mRNA expression levels (n = 75)Model 1Cadiometabolic-related markerE-selectinP-selectinICAM-1IL-6IL-1βTNF-αE-selectin ligandsCD44PSGL-1ESL-1
Genes (8): SELPLG CD44 GLG1 SELE SELP IL6 ICAM1 GAPDH

Column: mss-53-838.nxml--mRNA_Expression_Levels
Genes (7): SELE SELPLG CD44 SELP IL6 ICAM1 GLG1
